Paper: PMC7822674
Source: Rummagene, which extracts columns of genes from supplementary tables. Genes are given as human symbols even where the study used another organism, and not in the table's order.

Column: BMRI2021-6685929.nxml--Protein_gene
Caption: analysis of 68 DEPs, 26 differentially expressed proteins were identified, including 9 hub proteins (**Table 2**)  The results of PRM. D: insomnia group; F: control groupFGGA2MAHSGF2APOBFGAFGBAPOA1HP
Genes (9): FGB FGG APOA1 APOB A2M AHSG FGA HP F2
